Paper: PMC12727298
Source: Rummagene, which extracts columns of genes from supplementary tables. Genes are given as human symbols even where the study used another organism, and not in the table's order.

Column: medi-104-e46712.nxml-Table_2-Gene; medi-104-e46712.nxml-Table_2-Ensembl-gene-id
Genes (20): A2M, AMOT, CBX5, EP300, FAM53C, GPATCH2L, GPATCH8, HIVEP1, HLA-DRB5, OPA1, PLEKHA1, PSMD5, PTBP2, R3HDM1, SIRPA, TMEM106B, TMEM116, TPP2, VCAN, WDR33

Column: medi-104-e46712.nxml-Table_3-Gene
Genes (17): ASIC4, C11orf96, FAM149A, FARP1, H2BC13, KCNN3, KIAA1217, KLRC2, MMP2, PALM2AKAP2, PDZK1, PLEKHD1, PRTN3, SCGB3A1, TARM1, TBC1D3F, ZNF704

Column: medi-104-e46712.nxml-Table_3-Ensembl-gene-id
Genes (16): ASIC4, C11orf96, FAM149A, FARP1, H2BC13, KCNN3, KIAA1217, KLRC2, MMP2, PDZK1, PLEKHD1, PRTN3, SCGB3A1, TARM1, TBC1D3F, ZNF704

Column: medi-104-e46712.nxml-Table_4-Gene
Genes (5): ADAM23, ARHGAP11A, NUF2, TET1, ZNF92

Column: medi-104-e46712.nxml-Table_4-Ensembl-gene-id
Genes (6): ADAM23, ARHGAP11A, CCN3, NUF2, TET1, ZNF92
